Source: Rummagene, which extracts columns of genes from supplementary tables. Genes are given as human symbols even where the study used another organism, and not in the table's order.

Genes (9): IPCEF1, SIGLEC8, CACNG8, TBX15, GPR83, AGBL1, AKAIN1, RIIAD1, NPR3
Column: pntd.0010725.s009.xls-Significant_hits-Nearest_Gene
Caption: observed nine additional loci that reached the pre-defined p-value threshold of 1 x 10−6 (**S1 Table**)  Loci that reached the pre-defined p-value threshold of 1 x 10−6 in SaMi-Trop GWAS.(XLS)  Click here for additional data file

Paper: PMC9550069
